Paper: PMC9644565
Gene lists read by software from the paper's tables and supplementary files (Rummagene). Names were converted to human gene symbols, whatever the organism studied; row order is not kept.

Column: 40164_2022_Article_347.nxml--Target_antigen
Caption: which are developed based on the concept of “magic bullet” conceived by Paul Ehrlich **1**  ADCs currently approved by the US FDA before December 2021CD33CD30HER2CD22CD79bNectin-4TROP2BCMACD19Tissue factor
Genes (7): CD19 CD33 TNFRSF17 ERBB2 CD22 TACSTD2 TNFRSF8
